Paper: PMC10904792
Gene lists read by software from the paper's tables and supplementary files (Rummagene). Names were converted to human gene symbols, whatever the organism studied; row order is not kept.

Column: 41467_2024_46104_MOESM1_ESM.pdf-4-Target
Genes (10): CCR4 CCR6 CD4 CD69 CD8A CXCR3 CXCR5 ENTPD1 TNFRSF4 TNFRSF9
